Paper: PMC5986959
Source: Rummagene, which extracts columns of genes from supplementary tables. Genes are given as human symbols even where the study used another organism, and not in the table's order.

Column: fnagi-10-00157.nxml--Biomarker
Caption: Samples with RNA integrity values >6.0 and absorbance **2**  Primer sequences for the biomarkers tested in PDBPGAPDHACTBCOPZ1FAXDC2 (C5ORF4)SLC14A1sCOPS7AMLST8PTPN1NAMPTEFTUD2PTBP1
Genes (9): MLST8, EFTUD2, COPS7A, COPZ1, GAPDH, ACTB, NAMPT, PTPN1, PTBP1
